Paper: PMC9314261
Source: Rummagene, which extracts columns of genes from supplementary tables. Genes are given as human symbols even where the study used another organism, and not in the table's order.

Column: 42255_2022_587_MOESM8_ESM.xlsx-Males_females_Upstream-Supplementary_Table_3_Predicted_updstream_transcription_regulators_of_UVB_effect_IPA_analysis
Caption: UVB exposure (Fig. 1e) in an effort to predict possible upstream regulators (Supplementary Table **3**)  Predicted upstream transcription regulators of UVB effect
Genes (315): AIRE, ALX1, ALYREF, ARNT2, ASXL1, ATF4, ATN1, BACH1, BACH2, BCL6, BHLHA15, CALR, CBL, CCND1, CDKN2A, CDX2, CEBPA, CEBPB, CEBPD, CEBPE, CEBPZ, CIITA, CITED1, CLOCK, CNOT7, CREB1, CREB3L1, CREB3L3, CREBBP, CTBP2, CTCF, CTNNB1, CUX1, DDX20, DDX54, DNAJB6, E2F1, EAF2, EED, EGR1, EHF, EHMT2, ELF1, ELK1, EP300, EPAS1, ERG, ETV4, ETV5, EZH2, FEV, FLI1, FOS, FOSL1, FOSL2, FOXA1, FOXA2, FOXC2, FOXL1, FOXM1, FOXN2, FOXO1, FOXO3, FOXO4, FOXP2, FOXP3, FOXP4, GATA2, GATA3, GATA4, GLI1, GLI2, GLIS2, GRHL2, GRIP1, HAND1, HAND2, HBP1, HDAC1, HDAC2, HDAC3, HDAC6, HES1, HEXIM1, HIF1A, HLTF, HMGA1, HMGN1, HNF1A, HNF1B, HNF4A, HOXA10, HOXA5, HOXA7, HOXA9, HOXD10, HOXD3, HSF2, HTATIP2, HTT, ID1, ID4, IFI16, IKZF1, ING2, IRF1, IRF2, IRF3, IRF4, IRF5, JMY, JUN, JUNB, KAT2B, KAT5, KDM5B, KLF10, KLF11, KLF17, KLF2, KLF4, KLF5, KLF6, KLF7, KLF9, KMT2D, LCOR, LEF1, LHX1, LHX2, LMO4, LRRFIP1, MAFB, MBD1, MBD2, MDM4, MECP2, MED1, MED13, MED14, MED23, MEF2C, MEF2D, MEN1, MITF, MKX, MRTFA, MRTFB, MTA3, MTPN, MYB, MYC, MYCN, MYOCD, MYOD1, MZF1, NAB2, NACA, NCOA1, NCOA2, NCOA3, NCOA4, NCOR1, NCOR2, NEO1, NEUROG1, NFAT5, NFATC4, NFE2L1, NFE2L2, NFIX, NFKB1, NFKBIA, NFKBIZ, NFYA, NFYC, NKX2-1, NKX3-1, NLRC5, NOCT, NOLC1, NOSTRIN, NOTCH1, NOTCH2, NOTCH3, NRF1, ONECUT1, PAX3, PAX5, PBX1, PDLIM1, PDX1, PER1, PIAS3, PIAS4, PITX2, PLAGL1, PML, POU2AF1, POU2F1, POU5F1, PPARGC1A, PPP1R13L, PRDM1, RBBP5, RBPJ, RCOR1, REL, RELA, RFX1, RFX5, RFXANK, RFXAP, RUNX1, RUNX2, RUNX3, SCX, SF1, SIM1, SIM2, SIN3A, SIRT1, SIX5, SMAD1, SMAD2, SMAD3, SMAD4, SMAD6, SMAD7, SMARCA2, SMARCA4, SMARCB1, SMARCC1, SMARCD3, SNAI1, SNAI2, SNAI3, SOX2, SOX4, SOX9, SP1, SP110, SP3, SP7, SPDEF, SPI1, SRA1, SREBF1, SREBF2, SRF, SRSF2, STAT1, STAT3, STAT4, STAT5A, STAT5B, STAT6, TAF1, TAF4, TAF4B, TBL1XR1, TBP, TBX5, TBXT, TCF12, TCF3, TCF4, TCF7L2, TCL1A, TFAM, TFAP2A, TFAP2B, TFAP2C, TFAP4, TFCP2, TFEB, TFEC, TGFB1I1, THRAP3, TP53, TP63, TP73, TRIM24, TRIM28, TTF1, TWIST1, TWIST2, USF1, USF2, VDR, VHL, WDR5, WDR77, WT1, WWC1, WWTR1, XBP1, YAP1, YBX1, ZBTB16, ZBTB20, ZBTB33, ZEB1, ZEB2, ZFHX3, ZFP36, ZFPM1, ZHX2, ZNF148, ZNF184, ZNF202, ZNF24, ZNF281, ZNF282, ZNF496

Column: 42255_2022_587_MOESM8_ESM.xlsx-Males_females_Upstream-Unnamed_3
Caption: UVB exposure (Fig. 1e) in an effort to predict possible upstream regulators (Supplementary Table **3**)  Predicted upstream transcription regulators of UVB effect
Genes (313): AIRE, ALX1, ALYREF, ARNT2, ASXL1, ATF4, ATN1, BACH1, BACH2, BCL6, BHLHA15, CALR, CBL, CCND1, CDKN2A, CEBPA, CEBPB, CEBPD, CEBPE, CEBPZ, CIITA, CITED1, CLOCK, CNOT7, CREB1, CREB3L1, CREB3L3, CREBBP, CTBP2, CTCF, CTNNB1, CUX1, DDX20, DDX54, DNAJB6, E2F1, EAF2, EED, EGR1, EHF, EHMT2, ELF1, ELK1, EP300, EPAS1, ERG, ETV4, ETV5, EZH2, FEV, FLI1, FOS, FOSL1, FOSL2, FOXA1, FOXA2, FOXC2, FOXL1, FOXM1, FOXN2, FOXO1, FOXO3, FOXO4, FOXP2, FOXP3, FOXP4, GATA2, GATA3, GATA4, GLI1, GLI2, GLIS2, GRHL2, GRIP1, HAND1, HAND2, HBP1, HDAC1, HDAC2, HDAC3, HDAC6, HES1, HEXIM1, HIF1A, HLTF, HMGA1, HMGN1, HNF1A, HNF1B, HNF4A, HOXA10, HOXA5, HOXA7, HOXA9, HOXD10, HOXD3, HSF2, HTATIP2, HTT, ID1, ID4, IFI16, IKZF1, ING2, IRF1, IRF2, IRF3, IRF4, IRF5, JMY, JUN, JUNB, KAT2B, KAT5, KDM5B, KLF10, KLF11, KLF17, KLF2, KLF4, KLF5, KLF6, KLF7, KLF9, KMT2D, LCOR, LEF1, LHX1, LHX2, LMO4, LRRFIP1, MAFB, MBD1, MBD2, MDM4, MECP2, MED1, MED13, MED14, MED23, MEF2C, MEF2D, MEN1, MITF, MKX, MRTFA, MRTFB, MTA3, MTPN, MYB, MYC, MYCN, MYOCD, MYOD1, MZF1, NAB2, NACA, NCOA1, NCOA2, NCOA3, NCOA4, NCOR1, NCOR2, NEO1, NEUROG1, NFAT5, NFATC4, NFE2L1, NFE2L2, NFIX, NFKB1, NFKBIA, NFKBIZ, NFYA, NFYC, NKX2-1, NKX3-1, NLRC5, NOCT, NOLC1, NOSTRIN, NOTCH1, NOTCH2, NOTCH3, NRF1, ONECUT1, PAX3, PAX5, PBX1, PDLIM1, PDX1, PER1, PIAS3, PIAS4, PITX2, PLAGL1, PML, POU2AF1, POU2F1, POU5F1, PPARGC1A, PPP1R13L, PRDM1, RBBP5, RBPJ, RCOR1, REL, RELA, RFX1, RFX5, RFXANK, RFXAP, RUNX1, RUNX2, RUNX3, SCX, SF1, SIM1, SIM2, SIN3A, SIRT1, SIX5, SMAD1, SMAD2, SMAD3, SMAD4, SMAD6, SMAD7, SMARCA2, SMARCA4, SMARCB1, SMARCC1, SMARCD3, SNAI1, SNAI2, SNAI3, SOX2, SOX4, SOX9, SP1, SP110, SP3, SP7, SPDEF, SPI1, SRA1, SREBF1, SREBF2, SRF, SRSF2, STAT1, STAT3, STAT4, STAT5A, STAT5B, STAT6, TAF1, TAF4, TAF4B, TBL1XR1, TBP, TBX5, TBXT, TCF12, TCF3, TCF4, TCL1A, TFAM, TFAP2A, TFAP2B, TFAP2C, TFAP4, TFCP2, TFEB, TFEC, TGFB1I1, THRAP3, TP53, TP63, TP73, TRIM24, TRIM28, TTF1, TWIST1, TWIST2, USF1, USF2, VDR, VHL, WDR5, WDR77, WT1, WWC1, WWTR1, XBP1, YAP1, YBX1, ZBTB16, ZBTB20, ZBTB33, ZEB1, ZEB2, ZFHX3, ZFP36, ZFPM1, ZHX2, ZNF148, ZNF184, ZNF202, ZNF24, ZNF281, ZNF282, ZNF496

Column: 42255_2022_587_MOESM10_ESM.xls-Sheet0-Supplementary_Table_5_Predicted_updtrem_regulators_of_UVB_effect_IPA_analysis
Caption: as potential regulators of the UVB effect in both males and females (Supplementary Table **5**)  Predicted upstream regulators of UVB effect
Genes (1297): ABCA1, ABCA3, ABCB4, ABL2, ACKR3, ACO1, ACOX1, ACTA2, ACTL6A, ACVR1, ACVR2A, ADA, ADAM10, ADAM17, ADAMTS12, ADAMTS13, ADCYAP1, ADGRG1, ADIPOQ, ADM, ADORA2A, ADORA2B, ADRA1A, ADRA1B, ADRA1D, ADRB1, ADRB2, AEBP1, AFM, AGER, AGPAT2, AGT, AGTR1, AGXT, AHCY, AHR, AIF1, AIRE, AKAP12, AKR1B1, AKR1C3, AKT1, AKT2, ALB, ALDH1A2, ALG1, ALKBH5, ALOX12, ALPL, ALX1, ALYREF, AMD1, ANGPT2, ANXA1, ANXA2, AP1M1, AP2B1, APC, APLN, APOA1, APOA2, APOB, APOE, APP, AQP11, AR, ARAP1, ARNT2, ARRB1, ARSA, ASPN, ASXL1, ASXL2, ATAD3A, ATF4, ATIC, ATM, ATN1, ATP7B, ATXN3, AURKA, AVP, AXL, AZGP1, B4GALNT1, B4GALT1, BACH1, BACH2, BAG2, BAG4, BAHD1, BANF1, BAX, BAZ1A, BBS10, BCAS3, BCL2, BCL2L1, BCL6, BDKRB1, BDNF, BGN, BHLHA15, BICC1, BID, BIRC5, BMP1, BMP2, BMP4, BMP7, BMPER, BMPR1B, BMPR2, BMX, BNIP3L, BPIFA1, BRD4, BSCL2, BSG, BTBD7, C3, C3AR1, C5, C5AR1, CALR, CAMP, CASP1, CASP14, CAT, CBL, CBR1, CBX7, CCKBR, CCL18, CCL2, CCL20, CCL5, CCN1, CCN2, CCN3, CCN5, CCNA1, CCNC, CCND1, CCR1, CCR2, CD28, CD36, CD38, CD40LG, CD44, CD69, CD81, CDC14A, CDC42BPB, CDC6, CDC73, CDH1, CDH11, CDH4, CDK7, CDK9, CDKN1A, CDKN1B, CDKN2A, CDO1, CDX2, CEBPA, CEBPB, CEBPD, CEBPE, CEBPZ, CELA1, CELA2A, CETP, CFH, CFL1, CFTR, CGA, CHADL, CHD5, CHI3L1, CHMP6, CHTOP, CHUK, CIITA, CISD1, CITED1, CLCA2, CLCN3, CLCN5, CLDN1, CLDN3, CLDN4, CLDN7, CLEC10A, CLEC11A, CLEC1B, CLEC4G, CLOCK, CLU, CMA1, CMTM8, CNOT1, CNOT7, CNR1, CNTF, CNTN1, COL18A1, COL1A1, COL1A2, COL2A1, COL3A1, COL4A3, COL5A1, COL6A1, COL7A1, COL9A1, COLGALT1, COLQ, COMP, CPE, CPEB3, CR1L, CREB1, CREB3L1, CREB3L3, CREBBP, CRHBP, CSF1, CSF2, CSF3, CSF3R, CSNK2A1, CSNK2A2, CST5, CTBP1, CTBP2, CTCF, CTDSP1, CTF1, CTNNB1, CTNND1, CTR9, CTSB, CTSG, CTSH, CTTN, CUL4B, CUL7, CUX1, CX3CL1, CX3CR1, CXCL12, CXCL8, CXCR3, CXCR4, CYB5R4, CYP1A1, CYP1A2, CYP1B1, CYP2E1, CYP2J2, CYSLTR1, CYTL1, DAB2IP, DCN, DDR1, DDR2, DDX17, DDX20, DDX5, DDX54, DEF6, DEGS1, DERL1, DES, DICER1, DKK2, DMD, DMP1, DNAJA4, DNAJB4, DNAJB6, DNASE2, DNM2, DOHH, DPP4, DRD2, DSP, DUSP1, DYRK1B, DYSF, E2F1, EAF2, EBI3, ECM1, EDN1, EDNRA, EED, EEF1A1, EEF1D, EFEMP1, EFNA1, EFNA5, EGF, EGFR, EGLN1, EGR1, EHF, EHMT2, EIF4A3, EIF4B, EIF4E2, ELANE, ELF1, ELK1, ELN, ENG, ENPP2, ENTPD5, EP300, EPAS1, EPCAM, EPHA2, EPHA4, EPHB4, EPO, ERBB2, ERBB3, ERBB4, ERCC2, ERCC4, ERFE, ERG, ERO1A, ESR1, ESR2, ESRP2, ESRRA, ESRRB, ESRRG, ETV4, ETV5, EXOC8, EZH2, EZR, F10, F11R, F2, F2R, FABP5, FAM120B, FAM3B, FANCD2, FAS, FASN, FBLIM1, FBLN2, FBLN5, FBN1, FDCSP, FECH, FERMT2, FEV, FGF1, FGF10, FGF16, FGF19, FGF2, FGF21, FGF3, FGF7, FGF8, FGFR1, FGFR2, FGFR3, FH, FHIT, FLI1, FLII, FLNA, FLOT2, FMOD, FMR1, FN1, FNDC5, FOLR1, FOS, FOSL1, FOSL2, FOXA1, FOXA2, FOXC2, FOXL1, FOXM1, FOXN2, FOXO1, FOXO3, FOXO4, FOXP2, FOXP3, FOXP4, FSCN1, FSHB, FSHR, FST, FXYD5, FZD7, FZD8, FZD9, G6PD, GAK, GAL, GALNT3, GALNT6, GATA2, GATA3, GATA4, GCDH, GCG, GDF2, GDNF, GFPT1, GH1, GHR, GIP, GIT1, GJA1, GJC1, GLI1, GLI2, GLIPR2, GLIS2, GLS, GNA15, GNRH1, GP1BB, GP9, GPD1, GPI, GPX4, GRHL2, GRIP1, GRN, GSDMB, H1-6, H2AZ1, H3-4, HAND1, HAND2, HBB, HBEGF, HBP1, HDAC1, HDAC2, HDAC3, HDAC6, HDGF, HES1, HEXIM1, HFE, HGF, HGS, HIF1A, HLTF, HMGA1, HMGN1, HMOX1, HMOX2, HNF1A, HNF1B, HNF4A, HNRNPA2B1, HNRNPAB, HNRNPU, HOXA10, HOXA5, HOXA7, HOXA9, HOXD10, HOXD3, HP, HPGDS, HPS1, HRAS, HRG, HSD11B1, HSF2, HSP90AA1, HSPA4, HSPA5, HTATIP2, HTT, IBSP, ID1, ID4, IDH1, IDH2, IFI16, IFI30, IFITM3, IFNAR1, IFNAR2, IFNB1, IFNG, IFNLR1, IFRD1, IFT88, IGF1, IGF1R, IGF2, IGF2BP1, IGF2BP3, IGF2R, IGFALS, IGFBP1, IGFBP2, IGFBP3, IGFBP4, IGFBP5, IGHMBP2, IKBKB, IKBKE, IKBKG, IKZF1, IL10, IL10RA, IL11, IL11RA, IL12B, IL13, IL13RA2, IL15, IL17A, IL17C, IL17F, IL17RA, IL1A, IL1B, IL1R1, IL1RN, IL2, IL22, IL23A, IL3, IL36A, IL36R, IL4, IL5, IL6, IL6R, IL6ST, IL9, ILK, ING2, INHA, INHBA, INHBB, INS, INSIG1, INSR, IPMK, IQGAP1, IQGAP2, IQSEC1, IRAK3, IRF1, IRF2, IRF3, IRF4, IRF5, IRS1, ITGA1, ITGA11, ITGA2, ITGA3, ITGA5, ITGA9, ITGAV, ITGB1, ITGB3, ITGB5, ITGB6, ITGB8, ITIH1, ITIH2, ITPRID2, JAG2, JAK1, JAK2, JMY, JUN, JUNB, KAT2B, KAT5, KCNK9, KDM1A, KDM4B, KDM5B, KDM6B, KDR, KITLG, KLF10, KLF11, KLF17, KLF2, KLF4, KLF5, KLF6, KLF7, KLF9, KLK3, KLK5, KLK6, KMT2D, KNG1, KRAS, KRT5, L1CAM, LAMC1, LAMC2, LAMTOR5, LAPTM4B, LASP1, LCAT, LCN2, LCOR, LDHB, LDLR, LEF1, LEP, LEPR, LEPROT, LEPROTL1, LGALS1, LGALS3, LGALS3BP, LGMN, LGR4, LGR5, LHX1, LHX2, LIF, LIFR, LILRB1, LIMA1, LIPC, LIPE, LMNA, LMNB1, LMO4, LONP1, LOX, LOXL2, LOXL3, LPAR3, LPIN1, LPL, LRP1, LRP6, LRPAP1, LRRC8C, LRRFIP1, LSM10, LTA, LTBR, LUM, MAD2L2, MAFB, MAP2K1, MAP2K3, MAP2K4, MAP3K1, MAP3K3, MAP3K4, MAPK1, MAPK14, MAPK3, MAPK8, MAPK9, MAPT, MARK3, MAT1A, MBD1, MBD2, MBD5, MCAM, MDC1, MDH1, MDM4, ME1, ME2, MECP2, MED1, MED13, MED14, MED23, MEF2C, MEF2D, MEN1, MET, MEX3C, MGAT3, MGAT5, MGP, MIA, MICU1, MIF, MITF, MKI67, MKNK1, MKNK2, MKX, MLST8, MMP1, MMP12, MMP13, MMP2, MMP8, MMP9, MRAS, MRTFA, MRTFB, MSI2, MST1R, MSTN, MTA3, MTOR, MTPN, MTSS1, MTTP, MTUS1, MUC1, MUC4, MYB, MYC, MYCN, MYCT1, MYD88, MYO1C, MYOCD, MYOD1, MZF1, NAB2, NACA, NAGLU, NAP1L1, NAPRT, NBEAL2, NBN, NCAM1, NCF1, NCOA1, NCOA2, NCOA3, NCOA4, NCOA5, NCOR1, NCOR2, NCSTN, NDST1, NDUFS1, NEDD9, NEO1, NET1, NEUROG1, NFAT5, NFATC4, NFE2L1, NFE2L2, NFIX, NFKB1, NFKBIA, NFKBIZ, NFYA, NFYC, NGF, NHERF1, NKX2-1, NKX3-1, NLRC5, NLRP12, NLRP3, NMNAT3, NNT, NOCT, NOLC1, NOP58, NOS2, NOS3, NOSTRIN, NOTCH1, NOTCH2, NOTCH3, NPC1, NPPB, NPR1, NQO1, NR0B2, NR1D2, NR1H2, NR1H3, NR1H4, NR1I2, NR1I3, NR2F1, NR2F2, NR3C1, NR3C2, NR4A1, NR4A3, NR5A2, NR6A1, NRAS, NREP, NRF1, NRG1, NRG2, NRP2, NRXN1, NT5E, NTF3, NTRK1, NTRK2, NUMB, NXN, OCLN, OGA, OGT, OLR1, ONECUT1, OPRM1, OR51E2, OSM, OSMR, PACSIN2, PADI2, PAK1, PAK4, PALS1, PARP1, PARP2, PAX3, PAX5, PBX1, PDE6B, PDGFB, PDGFC, PDK1, PDLIM1, PDX1, PEBP1, PECAM1, PELP1, PER1, PER3, PFKFB3, PGC, PGD, PGK1, PGR, PGRMC1, PHEX, PIAS3, PIAS4, PIK3C3, PIN1, PITX2, PKD1, PKIA, PKP2, PLA2G5, PLAGL1, PLAT, PLAU, PLAUR, PLCD1, PLCD3, PLCD4, PLG, PLN, PLPP3, PLSCR3, PLTP, PML, PODXL, POLDIP3, POLR2A, POSTN, POU2AF1, POU2F1, POU5F1, PPARA, PPARD, PPARG, PPARGC1A, PPID, PPIF, PPP1R13L, PPP1R3A, PPP3CA, PPP3R1, PPP5C, PRDM1, PRDX2, PRKAA1, PRKAA2, PRKACA, PRKAR1A, PRKCA, PRKCB, PRKD1, PRKDC, PRKG1, PRKRA, PRL, PRLR, PRMT5, PROC, PROKR1, PRR13, PRSS3, PSEN1, PSEN2, PSG1, PTAFR, PTEN, PTGER2, PTGER4, PTGES, PTGR2, PTGS2, PTH, PTH1R, PTHLH, PTK2, PTK2B, PTP4A1, PTP4A3, PTPN22, PTPN23, PTPN6, PTPN9, PTS, PVALB, QKI, RAC1, RAC2, RACK1, RALA, RALBP1, RAMP3, RANBP2, RAPGEF3, RAPGEF4, RARA, RARB, RARG, RASSF1, RBBP5, RBBP9, RBFOX1, RBM17, RBP2, RBPJ, RC3H1, RCE1, RCOR1, RECQL, REL, RELA, RET, RETN, RETNLB, RETSAT, RFX1, RFX5, RFXANK, RFXAP, RGCC, RGMB, RGS10, RGS16, RHO, RHOA, RHOJ, RICTOR, RIPK1, RLIM, RNASEH1, RNASEL, RND3, RNF31, RNH1, ROCK2, ROR1, RORA, RORC, RPL13A, RPRD1A, RPS14, RPS19, RRAS2, RSPO2, RUNX1, RUNX2, RUNX3, RXRA, RXRB, RXRG, RYK, RYR3, S100A10, S100A14, S100A4, S100A8, S100A9, S100P, SAA1, SAFB, SAT1, SCAP, SCARB1, SCGB1A1, SCGB3A2, SCIN, SCUBE3, SCX, SDCBP, SEC16B, SECISBP2, SELENOS, SEMA7A, SENP1, SENP2, SENP7, SEPHS1, SERPINA12, SERPINB7, SERPINC1, SERPINE1, SERPINF1, SERPINH1, SETD1A, SETD2, SF1, SFN, SFRP1, SFRP4, SFTPD, SGPP1, SGTA, SH3KBP1, SHARPIN, SHH, SIGLEC1, SIM1, SIM2, SIN3A, SIRT1, SIX5, SLC12A6, SLC13A1, SLC20A2, SLC25A12, SLC25A13, SLC2A1, SLC34A3, SLC39A14, SLC39A4, SLC39A6, SLC5A5, SLC9A3, SLPI, SMAD1, SMAD2, SMAD3, SMAD4, SMAD6, SMAD7, SMARCA2, SMARCA4, SMARCB1, SMARCC1, SMARCD3, SMO, SMPD1, SMPX, SMURF2, SNAI1, SNAI2, SNAI3, SNCA, SNED1, SNX1, SOAT1, SOD1, SOD2, SOX2, SOX4, SOX9, SP1, SP110, SP3, SP7, SPARC, SPDEF, SPI1, SPINT2, SPOCK1, SPP1, SPRED2, SPRY1, SPRY2, SPTLC2, SRA1, SRC, SRD5A1, SRD5A2, SREBF1, SREBF2, SRF, SRSF1, SRSF2, SSBP1, SSTR2, ST6GALNAC1, ST8SIA1, STAP2, STAR, STAT1, STAT3, STAT4, STAT5A, STAT5B, STAT6, STK11, STK24, STK3, STK4, STK40, SUCO, SUMO1, SUMO2, SUMO3, SUV39H1, SUZ12, TAC1, TAC4, TAF1, TAF4, TAF4B, TARBP2, TBC1D16, TBL1XR1, TBP, TBX5, TBXT, TCF12, TCF3, TCF4, TCF7L2, TCL1A, TEK, TERT, TET2, TF, TFAM, TFAP2A, TFAP2B, TFAP2C, TFAP4, TFCP2, TFEB, TFEC, TGFA, TGFB1, TGFB1I1, TGFB2, TGFB3, TGFBI, TGFBR1, TGFBR2, TGM2, THBS1, THRAP3, THRB, THY1, TIAM2, TICAM2, TIMP1, TIMP2, TIMP3, TIMP4, TJP1, TLL1, TLR3, TLR4, TLR9, TMBIM1, TMPO, TMSB4X, TNC, TNF, TNFAIP6, TNFRSF11B, TNFRSF1A, TNFRSF1B, TNFSF10, TNFSF11, TNFSF12, TNFSF13B, TNS4, TP53, TP53BP2, TP53RK, TP63, TP73, TPH2, TPM3, TRAF3IP2, TRAF6, TRAM2, TREM1, TRIM24, TRIM28, TRNAU1AP, TRPM8, TRPV4, TSC2, TSLP, TTC7A, TTF1, TWIST1, TWIST2, TXNDC5, TYROBP, UBA2, UBE2L3, UBQLN1, UCHL3, USF1, USF2, USP4, VAV3, VCAN, VDR, VEGFA, VGLL3, VHL, VIM, VIP, VIPAS39, VPS25, VTN, WASF3, WASHC1, WDR5, WDR77, WNT1, WNT3A, WNT5A, WNT5B, WNT7A, WT1, WWC1, WWOX, WWTR1, XBP1, XDH, XRCC5, XRCC6, YAP1, YBX1, ZBTB16, ZBTB20, ZBTB33, ZDHHC2, ZEB1, ZEB2, ZFHX3, ZFP36, ZFPM1, ZFYVE9, ZHX2, ZMPSTE24, ZMYND10, ZNF106, ZNF148, ZNF184, ZNF202, ZNF24, ZNF281, ZNF282, ZNF496, ZNF652

Column: 42255_2022_587_MOESM10_ESM.xls-Sheet0-Unnamed_4
Caption: as potential regulators of the UVB effect in both males and females (Supplementary Table **5**)  Predicted upstream regulators of UVB effect
Genes (1293): ABCA1, ABCA3, ABCB4, ABL2, ACKR3, ACO1, ACOX1, ACTA2, ACTL6A, ACVR1, ACVR2A, ADA, ADAM10, ADAM17, ADAMTS12, ADAMTS13, ADCYAP1, ADGRG1, ADIPOQ, ADM, ADORA2B, ADRA1A, ADRA1B, ADRA1D, ADRB1, ADRB2, AEBP1, AFM, AGER, AGPAT2, AGT, AGTR1, AGXT, AHCY, AHR, AIF1, AIRE, AKAP12, AKR1B1, AKR1C3, AKT1, AKT2, ALB, ALDH1A2, ALG1, ALKBH5, ALOX12, ALPL, ALX1, ALYREF, AMD1, ANGPT2, ANXA1, ANXA2, AP1M1, AP2B1, APC, APLN, APOA1, APOA2, APOB, APOE, APP, AQP11, AR, ARAP1, ARNT2, ARRB1, ARSA, ASPN, ASXL1, ASXL2, ATAD3A, ATF4, ATIC, ATM, ATN1, ATP7B, ATXN3, AURKA, AVP, AXL, AZGP1, B4GALNT1, B4GALT1, BACH1, BACH2, BAG2, BAG4, BAHD1, BANF1, BAX, BAZ1A, BBS10, BCAS3, BCL2, BCL2L1, BCL6, BDKRB1, BDNF, BGN, BHLHA15, BICC1, BID, BIRC5, BMP1, BMP2, BMP4, BMP7, BMPER, BMPR1B, BMPR2, BMX, BNIP3L, BPIFA1, BRD4, BSCL2, BSG, BTBD7, C3, C3AR1, C5, C5AR1, CALR, CAMP, CASP1, CASP14, CAT, CBL, CBR1, CBX7, CCKBR, CCL18, CCL2, CCL20, CCL5, CCN1, CCN2, CCN3, CCN5, CCNA1, CCNC, CCND1, CCR1, CCR2, CD28, CD36, CD38, CD40LG, CD44, CD69, CD81, CDC14A, CDC42BPB, CDC6, CDC73, CDH1, CDH11, CDH4, CDK7, CDK9, CDKN1A, CDKN1B, CDKN2A, CDO1, CEBPA, CEBPB, CEBPD, CEBPE, CEBPZ, CELA1, CELA2A, CETP, CFH, CFL1, CFTR, CGA, CHADL, CHD5, CHI3L1, CHMP6, CHTOP, CHUK, CIITA, CISD1, CITED1, CLCA2, CLCN3, CLCN5, CLDN1, CLDN3, CLDN4, CLDN7, CLEC10A, CLEC11A, CLEC1B, CLEC4G, CLOCK, CLU, CMA1, CMTM8, CNOT1, CNOT7, CNR1, CNTF, CNTN1, COL18A1, COL1A1, COL1A2, COL2A1, COL3A1, COL4A3, COL5A1, COL6A1, COL7A1, COL9A1, COLGALT1, COLQ, COMP, CPE, CPEB3, CR1L, CREB1, CREB3L1, CREB3L3, CREBBP, CRHBP, CSF1, CSF2, CSF3, CSF3R, CSNK2A1, CSNK2A2, CST5, CTBP1, CTBP2, CTCF, CTDSP1, CTF1, CTNNB1, CTNND1, CTR9, CTSB, CTSG, CTSH, CTTN, CUL4B, CUL7, CUX1, CX3CL1, CX3CR1, CXCL12, CXCL8, CXCR3, CXCR4, CYB5R4, CYP1A1, CYP1A2, CYP1B1, CYP2E1, CYP2J2, CYSLTR1, CYTL1, DAB2IP, DCN, DDR1, DDR2, DDX17, DDX20, DDX5, DDX54, DEF6, DEGS1, DERL1, DES, DICER1, DKK2, DMD, DMP1, DNAJA4, DNAJB4, DNAJB6, DNASE2, DNM2, DOHH, DPP4, DRD2, DSP, DUSP1, DYRK1B, DYSF, E2F1, EAF2, EBI3, ECM1, EDN1, EDNRA, EED, EEF1A1, EEF1D, EFEMP1, EFNA1, EFNA5, EGF, EGFR, EGLN1, EGR1, EHF, EHMT2, EIF4A3, EIF4B, EIF4E2, ELANE, ELF1, ELK1, ELN, ENG, ENPP2, ENTPD5, EP300, EPAS1, EPCAM, EPHA2, EPHA4, EPHB4, EPO, ERBB2, ERBB3, ERBB4, ERCC2, ERCC4, ERFE, ERG, ERO1A, ESR1, ESR2, ESRP2, ESRRA, ESRRB, ESRRG, ETV4, ETV5, EXOC8, EZH2, EZR, F10, F11R, F2, F2R, FABP5, FAM120B, FAM3B, FANCD2, FAS, FASN, FBLIM1, FBLN2, FBLN5, FBN1, FDCSP, FECH, FERMT2, FEV, FGF1, FGF10, FGF16, FGF19, FGF2, FGF21, FGF3, FGF7, FGF8, FGFR1, FGFR2, FGFR3, FH, FHIT, FLI1, FLII, FLNA, FLOT2, FMOD, FMR1, FN1, FNDC5, FOLR1, FOS, FOSL1, FOSL2, FOXA1, FOXA2, FOXC2, FOXL1, FOXM1, FOXN2, FOXO1, FOXO3, FOXO4, FOXP2, FOXP3, FOXP4, FSCN1, FSHB, FSHR, FST, FXYD5, FZD7, FZD8, FZD9, G6PD, GAK, GAL, GALNT3, GALNT6, GATA2, GATA3, GATA4, GCDH, GCG, GDF2, GDNF, GFPT1, GH1, GHR, GIP, GIT1, GJA1, GJC1, GLI1, GLI2, GLIPR2, GLIS2, GLS, GNA15, GNRH1, GP1BB, GP9, GPD1, GPI, GPX4, GRHL2, GRIP1, GRN, GSDMB, H1-6, H2AZ1, H3-4, HAND1, HAND2, HBB, HBEGF, HBP1, HDAC1, HDAC2, HDAC3, HDAC6, HDGF, HES1, HEXIM1, HFE, HGF, HGS, HIF1A, HLTF, HMGA1, HMGN1, HMOX1, HMOX2, HNF1A, HNF1B, HNF4A, HNRNPA2B1, HNRNPAB, HNRNPU, HOXA10, HOXA5, HOXA7, HOXA9, HOXD10, HOXD3, HP, HPGDS, HPS1, HRAS, HRG, HSD11B1, HSF2, HSP90AA1, HSPA4, HSPA5, HTATIP2, HTT, IBSP, ID1, ID4, IDH1, IDH2, IFI16, IFI30, IFITM3, IFNAR1, IFNAR2, IFNB1, IFNG, IFNLR1, IFRD1, IFT88, IGF1, IGF1R, IGF2, IGF2BP1, IGF2BP3, IGF2R, IGFALS, IGFBP1, IGFBP2, IGFBP3, IGFBP4, IGFBP5, IGHMBP2, IKBKB, IKBKE, IKBKG, IKZF1, IL10, IL10RA, IL11, IL11RA, IL12B, IL13, IL13RA2, IL15, IL17A, IL17C, IL17F, IL17RA, IL1A, IL1B, IL1R1, IL1RN, IL2, IL22, IL23A, IL3, IL36A, IL36R, IL4, IL5, IL6, IL6R, IL6ST, IL9, ILK, ING2, INHA, INHBA, INHBB, INS, INSIG1, INSR, IPMK, IQGAP1, IQGAP2, IQSEC1, IRAK3, IRF1, IRF2, IRF3, IRF4, IRF5, IRS1, ITGA1, ITGA11, ITGA2, ITGA3, ITGA5, ITGA9, ITGAV, ITGB1, ITGB3, ITGB5, ITGB6, ITGB8, ITIH1, ITIH2, ITPRID2, JAG2, JAK1, JAK2, JMY, JUN, JUNB, KAT2B, KAT5, KCNK9, KDM1A, KDM4B, KDM5B, KDM6B, KDR, KITLG, KLF10, KLF11, KLF17, KLF2, KLF4, KLF5, KLF6, KLF7, KLF9, KLK3, KLK5, KLK6, KMT2D, KNG1, KRAS, KRT5, L1CAM, LAMC1, LAMC2, LAMTOR5, LAPTM4B, LASP1, LCAT, LCN2, LCOR, LDHB, LDLR, LEF1, LEP, LEPR, LEPROT, LEPROTL1, LGALS1, LGALS3, LGALS3BP, LGMN, LGR4, LGR5, LHX1, LHX2, LIF, LIFR, LILRB1, LIMA1, LIPC, LIPE, LMNA, LMNB1, LMO4, LONP1, LOX, LOXL2, LOXL3, LPAR3, LPIN1, LPL, LRP1, LRP6, LRPAP1, LRRC8C, LRRFIP1, LSM10, LTA, LTBR, LUM, MAD2L2, MAFB, MAP2K1, MAP2K3, MAP2K4, MAP3K1, MAP3K3, MAP3K4, MAPK1, MAPK14, MAPK3, MAPK8, MAPK9, MAPT, MARK3, MAT1A, MBD1, MBD2, MBD5, MCAM, MDC1, MDH1, MDM4, ME1, ME2, MECP2, MED1, MED13, MED14, MED23, MEF2C, MEF2D, MEN1, MET, MEX3C, MGAT3, MGAT5, MGP, MIA, MICU1, MIF, MITF, MKI67, MKNK1, MKNK2, MKX, MLST8, MMP1, MMP12, MMP13, MMP2, MMP8, MMP9, MRAS, MRTFA, MRTFB, MSI2, MST1R, MSTN, MTA3, MTOR, MTPN, MTSS1, MTTP, MTUS1, MUC1, MUC4, MYB, MYC, MYCN, MYCT1, MYD88, MYO1C, MYOCD, MYOD1, MZF1, NAB2, NACA, NAGLU, NAP1L1, NAPRT, NBEAL2, NBN, NCAM1, NCF1, NCOA1, NCOA2, NCOA3, NCOA4, NCOA5, NCOR1, NCOR2, NCSTN, NDST1, NDUFS1, NEDD9, NEO1, NET1, NEUROG1, NFAT5, NFATC4, NFE2L1, NFE2L2, NFIX, NFKB1, NFKBIA, NFKBIZ, NFYA, NFYC, NGF, NHERF1, NKX2-1, NKX3-1, NLRC5, NLRP12, NLRP3, NMNAT3, NNT, NOCT, NOLC1, NOP58, NOS2, NOS3, NOSTRIN, NOTCH1, NOTCH2, NOTCH3, NPC1, NPPB, NPR1, NQO1, NR0B2, NR1D2, NR1H2, NR1H3, NR1H4, NR1I2, NR1I3, NR2F1, NR2F2, NR3C1, NR3C2, NR4A1, NR4A3, NR5A2, NR6A1, NRAS, NREP, NRF1, NRG1, NRG2, NRP2, NRXN1, NT5E, NTF3, NTRK1, NTRK2, NUMB, NXN, OCLN, OGA, OGT, OLR1, ONECUT1, OPRM1, OR51E2, OSM, OSMR, PACSIN2, PADI2, PAK1, PAK4, PALS1, PARP1, PARP2, PAX3, PAX5, PBX1, PDE6B, PDGFB, PDGFC, PDK1, PDLIM1, PDX1, PEBP1, PECAM1, PELP1, PER1, PER3, PFKFB3, PGC, PGD, PGK1, PGR, PGRMC1, PHEX, PIAS3, PIAS4, PIK3C3, PIN1, PITX2, PKD1, PKIA, PKP2, PLA2G5, PLAGL1, PLAT, PLAU, PLAUR, PLCD1, PLCD3, PLCD4, PLG, PLN, PLPP3, PLSCR3, PLTP, PML, PODXL, POLDIP3, POLR2A, POSTN, POU2AF1, POU2F1, POU5F1, PPARA, PPARD, PPARG, PPARGC1A, PPID, PPIF, PPP1R13L, PPP1R3A, PPP3CA, PPP3R1, PPP5C, PRDM1, PRDX2, PRKAA1, PRKAA2, PRKACA, PRKAR1A, PRKCA, PRKCB, PRKD1, PRKDC, PRKG1, PRKRA, PRL, PRLR, PRMT5, PROC, PROKR1, PRR13, PRSS3, PSEN1, PSEN2, PSG1, PTAFR, PTEN, PTGER2, PTGER4, PTGES, PTGR2, PTGS2, PTH, PTH1R, PTHLH, PTK2, PTK2B, PTP4A1, PTP4A3, PTPN22, PTPN23, PTPN6, PTPN9, PTS, PVALB, QKI, RAC1, RAC2, RACK1, RALA, RALBP1, RAMP3, RANBP2, RAPGEF3, RAPGEF4, RARA, RARB, RARG, RASSF1, RBBP5, RBBP9, RBFOX1, RBM17, RBP2, RBPJ, RC3H1, RCE1, RCOR1, RECQL, REL, RELA, RET, RETN, RETNLB, RETSAT, RFX1, RFX5, RFXANK, RFXAP, RGCC, RGMB, RGS10, RGS16, RHO, RHOA, RHOJ, RICTOR, RIPK1, RLIM, RNASEH1, RNASEL, RND3, RNF31, RNH1, ROCK2, ROR1, RORA, RORC, RPL13A, RPRD1A, RPS14, RPS19, RRAS2, RSPO2, RUNX1, RUNX2, RUNX3, RXRA, RXRB, RXRG, RYK, RYR3, S100A10, S100A14, S100A4, S100A8, S100A9, S100P, SAA1, SAFB, SAT1, SCAP, SCARB1, SCGB1A1, SCGB3A2, SCIN, SCUBE3, SCX, SDCBP, SEC16B, SECISBP2, SELENOS, SEMA7A, SENP1, SENP2, SENP7, SEPHS1, SERPINA12, SERPINB7, SERPINC1, SERPINE1, SERPINF1, SERPINH1, SETD1A, SETD2, SF1, SFN, SFRP1, SFRP4, SFTPD, SGPP1, SGTA, SH3KBP1, SHARPIN, SHH, SIGLEC1, SIM1, SIM2, SIN3A, SIRT1, SIX5, SLC12A6, SLC13A1, SLC20A2, SLC25A12, SLC25A13, SLC2A1, SLC34A3, SLC39A14, SLC39A4, SLC39A6, SLC5A5, SLC9A3, SLPI, SMAD1, SMAD2, SMAD3, SMAD4, SMAD6, SMAD7, SMARCA2, SMARCA4, SMARCB1, SMARCC1, SMARCD3, SMO, SMPD1, SMPX, SMURF2, SNAI1, SNAI2, SNAI3, SNCA, SNED1, SNX1, SOAT1, SOD1, SOD2, SOX2, SOX4, SOX9, SP1, SP110, SP3, SP7, SPARC, SPDEF, SPI1, SPINT2, SPOCK1, SPP1, SPRED2, SPRY1, SPRY2, SPTLC2, SRA1, SRC, SRD5A1, SRD5A2, SREBF1, SREBF2, SRF, SRSF1, SRSF2, SSBP1, SSTR2, ST6GALNAC1, ST8SIA1, STAP2, STAR, STAT1, STAT3, STAT4, STAT5A, STAT5B, STAT6, STK11, STK24, STK3, STK4, STK40, SUCO, SUMO1, SUMO2, SUMO3, SUV39H1, SUZ12, TAC1, TAC4, TAF1, TAF4, TAF4B, TARBP2, TBC1D16, TBL1XR1, TBP, TBX5, TBXT, TCF12, TCF3, TCF4, TCL1A, TEK, TERT, TET2, TF, TFAM, TFAP2A, TFAP2B, TFAP2C, TFAP4, TFCP2, TFEB, TFEC, TGFA, TGFB1, TGFB1I1, TGFB2, TGFB3, TGFBI, TGFBR1, TGFBR2, TGM2, THBS1, THRAP3, THRB, THY1, TIAM2, TICAM2, TIMP1, TIMP2, TIMP3, TIMP4, TJP1, TLL1, TLR3, TLR4, TLR9, TMBIM1, TMPO, TMSB4X, TNC, TNF, TNFAIP6, TNFRSF11B, TNFRSF1A, TNFRSF1B, TNFSF10, TNFSF11, TNFSF12, TNFSF13B, TNS4, TP53, TP53BP2, TP53RK, TP63, TP73, TPH2, TPM3, TRAF3IP2, TRAF6, TRAM2, TRIM24, TRIM28, TRNAU1AP, TRPM8, TRPV4, TSC2, TSLP, TTC7A, TTF1, TWIST1, TWIST2, TXNDC5, TYROBP, UBA2, UBE2L3, UBQLN1, UCHL3, USF1, USF2, USP4, VAV3, VCAN, VDR, VEGFA, VGLL3, VHL, VIM, VIP, VIPAS39, VPS25, VTN, WASF3, WASHC1, WDR5, WDR77, WNT1, WNT3A, WNT5A, WNT5B, WNT7A, WT1, WWC1, WWOX, WWTR1, XBP1, XDH, XRCC5, XRCC6, YAP1, YBX1, ZBTB16, ZBTB20, ZBTB33, ZDHHC2, ZEB1, ZEB2, ZFHX3, ZFP36, ZFPM1, ZFYVE9, ZHX2, ZMPSTE24, ZMYND10, ZNF106, ZNF148, ZNF184, ZNF202, ZNF24, ZNF281, ZNF282, ZNF496, ZNF652

Column: 42255_2022_587_MOESM6_ESM.xlsx-Human_plasma_protein_list-Unnamed_3
Caption: exposure, we asked volunteers (n = 5 men and n = 5 women; age **1**)  Human proteome mass spectrometry
Genes (165): A1BG, A2M, AHSG, ALB, APCS, APOA1, APOA2, APOA4, APOC1, APOC2, APOC3, APOD, APOH, ARG1, BGLAP, C16orf96, C2, C2CD3, C3, C3orf85, C4BPA, CALML3, CALML5, CASP14, CAT, CFB, CFH, CHMP6, CLASRP, CLU, COL1A2, COMP, CP, CPT1A, CSF1, CSN1S1, CSN3, CSTA, DCD, DDX24, DEGS1, DPM3, DSC1, DSG1, DSP, ECM2, EEF2, ENO1, EPPK1, ERICH3, F2, FABP5, FGA, FGB, FGD5, FGG, FLG, FLG2, GAL, GAPDH, GC, GRN, HAT1, HBB, HBD, HP, HPR, HPX, HRG, HRNR, HSPB1, IGF2, IGL, ITIH1, ITIH2, ITIH4, JCHAIN, JUP, KCNN2, KNG1, KPRP, KRT1, KRT10, KRT13, KRT14, KRT16, KRT17, KRT2, KRT27, KRT31, KRT33B, KRT4, KRT5, KRT6A, KRT6B, KRT6C, KRT77, KRT78, KRT9, KRTAP2-1, LGALS7, LMAN2, LMNA, LYZ, MAGEA4, MAPK10, MFAP5, MIF, NCCRP1, NEURL3, NPW, NUDC, OR13H1, ORM1, PATL2, PDLIM4, PIP, PKM, PKP1, PLG, PMF1, POF1B, PON1, PPIA, PRDX1, PTPRS, RBM33, RBP4, RPS27A, RSPH6A, RYR2, S100A6, S100A8, S100A9, SAA4, SAP130, SBSN, SCGB3A1, SDC1, SERPINA1, SERPINA3, SERPINA7, SERPINC1, SERPINF1, SERPINF2, SERPING1, SESTD1, SFN, SLC25A31, SLC38A10, TF, TGM3, TMEM35A, TNFRSF17, TPI1, TTC9, TTR, TXN, UCP3, VTN, XIRP2, YWHAZ, ZNF445, ZNF727, ZYX
